Paper: PMC10770762
Source: Rummagene, which extracts columns of genes from supplementary tables. Genes are given as human symbols even where the study used another organism, and not in the table's order.

Column: main.nxml--Gene
Caption: rigorously validated genes that regulate NASH progression with other novel functions are summarized in **Table 4**  Genetically validated potential NASH therapeutic targets with other novel functions reported since 2022ACLYAldolase11βHSD1BNC2CD47-SIRPαDUSP22Dyrk1bEphB2HSD17B13LAPTM5MRTFMSR1NTRK3-NT3SIRT6SRSF1TREM2UGDHVMP1Xbp1
Genes (12): ACLY, BNC2, CD47, DUSP22, HSD17B13, LAPTM5, MSR1, SIRT6, SRSF1, TREM2, UGDH, VMP1
